Paper: PMC5462842
Source: Rummagene, which extracts columns of genes from supplementary tables. Genes are given as human symbols even where the study used another organism, and not in the table's order.

Column: nihms859950.nxml--Gene
Caption: and 1303 samples did not have elevated allele counts for any of the microsatellites (**Table 1**)  The number of cases with elevated allele counts for each microsatelliteSMC3PTPN11ETV6PRKCBCLLSETBP1BCL2SF3B1BIRC6RAF1BRAFRAD21SMARCA2HNRNPKSTAG2BCOR
Genes (15): BCL2, BCOR, BIRC6, BRAF, ETV6, HNRNPK, PRKCB, PTPN11, RAD21, RAF1, SETBP1, SF3B1, SMARCA2, SMC3, STAG2
